Paper: PMC3582184
Source: Rummagene, which extracts columns of genes from supplementary tables. Genes are given as human symbols even where the study used another organism, and not in the table's order.

Column: v1.xml-Table_1-Symbol
Genes (50): CCL13, CCL2, CCL4, CCL5, CCL7, CCR1, CCR2, CCR5, CD14, CD274, CD40, CD44, CD47, CD52, CD72, CD74, CD86, COL4A1, CSF2RB, CXCL10, CXCL12, CXCL9, FCER1G, FCGR1A, FCGR3A, FGL2, GZMB, HBEGF, HCK, HLA-B, HLA-C, HLA-DQA1, HLA-G, IFNG, IGFBP7, IL13RA1, IL15, IL15RA, IL1RN, IL2RG, IL6, IL6R, IL7R, KLRC1, KLRD1, KLRK1, LYN, TLR3, TNFSF10, TYROBP
